Source: Rummagene, which extracts columns of genes from supplementary tables. Genes are given as human symbols even where the study used another organism, and not in the table's order.

Genes (9): TRPC4AP PLEKHM2 RAPGEF2 CSNK1G1 RYR3 PIGH GUCY1A1 CABLES1 SLC25A21
Column: fgene-16-1593395.nxml-TABLE_2-Gene

Paper: PMC12116542
